Paper: PMC7338511
Gene lists read by software from the paper's tables and supplementary files (Rummagene). Names were converted to human gene symbols, whatever the organism studied; row order is not kept.

Column: 41598_2020_Article_67391.nxml--Gene
Caption: and B. taurus and used as templates to design multi-species qPCR primers (see Table **2**)  Primers used in the study for reverse transcription quantitative PCR (RT-qPCR)Reference genesATP1A1RPL19UBBTarget geneCDK9CMYCRONIN (THAP11)RXRβTBX3TCF3
Genes (6): RPL19 UBB CDK9 TBX3 TCF3 ATP1A1
